Paper: PMC6718250
Source: Rummagene, which extracts columns of genes from supplementary tables. Genes are given as human symbols even where the study used another organism, and not in the table's order.

Column: jir-12-231.nxml--Unnamed_0
Caption: supermix, using 200 ng cDNA for each gene. Primers for 34 zebrafish-specific inflammation-related genes (**Table 1**)  Genes interrogated by RTPCR, modulated by tail resection and EGCG treatmentTail resectionaGeneATF2CHUKCPF3AHMOX1IL-8AIL1BIL1RAPL1AIRF1AM17NFKB1NFKBIBPTGS2ASERPINE1TNFBTRAF6UBB
Genes (11): ATF2 CHUK CP HMOX1 IL1B LTA NFKB1 NFKBIB SERPINE1 TRAF6 UBB
